Paper: PMC7359642
Gene lists read by software from the paper's tables and supplementary files (Rummagene). Names were converted to human gene symbols, whatever the organism studied; row order is not kept.

Column: Supplemental_table_1.xlsx-Sheet1-biological_adhesion; Supplemental_table_1.xlsx-Sheet1-Unnamed_1
Caption: Supplemental_table_1 - Expanded Phenotypic Definition Identifies Hundreds of Potential Causative Genes for Leukodystrophies and Leukoencephalopathies  Click here for additional data file
Genes (5): DAG1 FOLR1 HEPACAM LAMA2 LAMB1

Column: Supplemental_table_1.xlsx-Sheet1-biological_regulation; Supplemental_table_1.xlsx-Sheet1-Unnamed_3
Caption: Supplemental_table_1 - Expanded Phenotypic Definition Identifies Hundreds of Potential Causative Genes for Leukodystrophies and Leukoencephalopathies  Click here for additional data file
Genes (34): AARS1 AARS2 ABAT ACOX1 ADGRG1 ARHGEF10 ASXL1 ATP7B COA8 CTC1 CYP7B1 DEAF1 DNM1L ERCC2 FMR1 GNAO1 KCNT1 MCOLN1 NKX6-2 OPA3 PAFAH1B1 PLA2G6 PPP1R15B PRKDC PSAP TAF2 TBX1 TCF4 TCIRG1 TSC1 UPB1 VPS11 ZFYVE26 ZNF335

Column: Supplemental_table_1.xlsx-Sheet1-cellular_process; Supplemental_table_1.xlsx-Sheet1-Unnamed_5
Caption: Supplemental_table_1 - Expanded Phenotypic Definition Identifies Hundreds of Potential Causative Genes for Leukodystrophies and Leukoencephalopathies  Click here for additional data file
Genes (119): ACSF3 ADGRG1 ADSL ALDH6A1 ALG6 AMPD2 APP ARHGAP31 ARHGEF10 ARSA CDKL5 COA8 COG7 COL4A1 COQ2 COQ8A COQ9 COX15 CSF1R CYP2U1 DAG1 DCX DHFR DMPK DNM1L DOCK6 DPM1 DPYD ELOVL4 EPG5 ERCC2 ERCC8 ETHE1 FASTKD2 FMR1 FOLR1 FOXC1 GAA GJA1 GJB1 GJC2 GLA GLYCTK GNAO1 GPHN HEPACAM HLCS HMGCL HSPD1 HTRA1 HYCC1 IBA57 ISCA1 ISCA2 LAMA2 LAMB1 LIAS LMNB1 MAG MAN2B1 MANBA MCCC1 MMACHC MOCS2 MTFMT MTHFR MTHFS NDUFA9 NDUFAF1 NDUFAF3 NDUFAF6 NDUFB3 NDUFS7 NDUFS8 NFU1 NGLY1 NKX6-2 NUBPL OAT OCRL OPA1 PAFAH1B1 PCCA PCCB PDHX PEX12 PEX16 PGAP1 PLA2G6 PLEKHG2 POLG POLG2 POMT2 PPP1R15B PRKDC PRODH PRUNE1 PSAP PSEN1 RAB11B RNASEH2A RPIA SAMHD1 SGSH SLC1A4 SOD1 SRD5A3 STN1 STXBP1 STXBP2 SUOX TCF4 TSC1 TUBB4A TWNK UBE2A UFM1 VPS11 ZFYVE26

Column: Supplemental_table_1.xlsx-Sheet1-developmental_process; Supplemental_table_1.xlsx-Sheet1-Unnamed_7
Caption: Supplemental_table_1 - Expanded Phenotypic Definition Identifies Hundreds of Potential Causative Genes for Leukodystrophies and Leukoencephalopathies  Click here for additional data file
Genes (7): FOXC1 LAMA2 LAMB1 PAFAH1B1 PSAP SOX10 TBX1

Column: Supplemental_table_1.xlsx-Sheet1-localization
Caption: Supplemental_table_1 - Expanded Phenotypic Definition Identifies Hundreds of Potential Causative Genes for Leukodystrophies and Leukoencephalopathies  Click here for additional data file
Genes (47): ABCA1 ABCD1 ACSF3 AP4B1 ATP7B BCAP31 COG7 DCX DDHD2 DNM1L DOCK6 EPG5 FMR1 HSPD1 HYCC1 MT-ATP6 NDUFAF1 NDUFS6 NDUFS7 NDUFS8 NDUFV2 NPC2 PAFAH1B1 PEX1 PEX10 PEX12 PEX13 PEX14 PEX5 PEX6 PGAP1 PLA2G6 PMM2 PSEN1 RAB11B SCO2 SDHA SDHD SLC1A4 SLC25A1 SLC25A12 SLC25A22 SLC46A1 STXBP1 STXBP2 TREM2 VPS11

Column: Supplemental_table_1.xlsx-Sheet1-Unnamed_9
Caption: Supplemental_table_1 - Expanded Phenotypic Definition Identifies Hundreds of Potential Causative Genes for Leukodystrophies and Leukoencephalopathies  Click here for additional data file
Genes (47): ABCA1 ABCD1 ACBD5 ACSF3 AP4B1 ATP7B BCAP31 COG7 DCX DDHD2 DNM1L DOCK6 EPG5 FMR1 HSPD1 HYCC1 NDUFAF1 NDUFS6 NDUFS7 NDUFS8 NDUFV2 NPC2 PAFAH1B1 PEX1 PEX10 PEX12 PEX13 PEX14 PEX5 PEX6 PGAP1 PLA2G6 PMM2 PSEN1 RAB11B SDHA SDHD SLC1A4 SLC25A1 SLC25A12 SLC25A15 SLC25A22 SLC46A1 STXBP1 STXBP2 TREM2 VPS11

Column: Supplemental_table_1.xlsx-Sheet1-metabolic_process
Caption: Supplemental_table_1 - Expanded Phenotypic Definition Identifies Hundreds of Potential Causative Genes for Leukodystrophies and Leukoencephalopathies  Click here for additional data file
Genes (159): AARS1 AARS2 ABAT ABCD1 ACOX1 ADAR ADSL AGA ALDH6A1 ALG12 ALG6 AMPD2 ARSA ASL ASNS ASS1 ASXL1 ATN1 AUH B3GALNT2 BCKDHA BCKDHB CARS2 CLP1 CLPP COX10 COX15 CTC1 CTSA CTSD CTSF CYP27A1 CYP2U1 CYP7B1 DARS1 DARS2 DEAF1 DGUOK DLD DOLK DPAGT1 DPM1 DPYD EARS2 EIF2B5 ELOVL4 EPRS1 ERCC2 ERCC8 ETFDH ETHE1 FARS2 FBXL4 FH FMR1 FOXC1 FUCA1 GAA GALT GBE1 GFM1 GLA GLUL GM2A GPHN HEPACAM HEXA HIBCH HMBS HMGCL HSD17B10 ISCA1 ISCA2 ITPA LARGE1 LIAS MAN2B1 MANBA MARS2 MCCC1 MMACHC MOCS2 MOGS MRPS16 MT-ND1 MT-ND5 MTFMT MTHFR NAGS NDUFA10 NDUFAF1 NDUFAF2 NDUFS2 NDUFS6 NDUFS7 NDUFS8 NDUFV2 NFU1 NGLY1 NKX6-2 NPC2 OAT OCLN OCRL OPA3 OTC PC PCCA PCCB PDHX PEX19 PHGDH PIGA PLA2G6 PMM2 POLG POLG2 POMGNT1 POMK POMT2 PRODH PRUNE1 PSAP PSAT1 PSEN1 PURA RARS1 RARS2 RNASEH2A RNASEH2B RNASET2 RPIA RRM2B SAMHD1 SCO2 SDHA SDHB SDHD SGSH SLC1A4 SLC25A12 SLC25A22 SOD1 SRD5A3 STAMBP STN1 SUCLA2 SURF1 TAF2 TBX1 TCF4 TSEN54 TUFM TWNK UBE2A UPB1 VARS2 WT1 ZNF335

Column: Supplemental_table_1.xlsx-Sheet1-Unnamed_11
Caption: Supplemental_table_1 - Expanded Phenotypic Definition Identifies Hundreds of Potential Causative Genes for Leukodystrophies and Leukoencephalopathies  Click here for additional data file
Genes (158): AARS1 AARS2 ABAT ABCD1 ACBD5 ACOX1 ADAR ADSL AGA ALDH6A1 ALG12 ALG6 AMPD2 ARSA ASL ASNS ASS1 ASXL1 ATN1 AUH B3GALNT2 BCKDHA BCKDHB CARS2 CLP1 CLPP COX10 COX15 CTC1 CTSA CTSD CTSF CYP27A1 CYP2U1 CYP7B1 DARS1 DARS2 DEAF1 DGUOK DLD DOLK DPAGT1 DPM1 DPYD EARS2 EIF2B5 ELOVL4 EPRS1 ERCC2 ERCC8 ETFDH ETHE1 FARS2 FBXL4 FH FMR1 FOXC1 FUCA1 GAA GALT GBE1 GFM1 GLA GLUL GM2A GPHN HEPACAM HEXA HIBCH HMBS HMGCL HSD17B10 ISCA1 ISCA2 ITPA LARGE1 LIAS MAN2B1 MANBA MARS2 MCCC1 MMACHC MOCS2 MOGS MRPS16 MTFMT MTHFR NAGS NDUFA10 NDUFAF1 NDUFAF2 NDUFS2 NDUFS6 NDUFS7 NDUFS8 NDUFV2 NFU1 NGLY1 NKX6-2 NPC2 OAT OCLN OCRL OPA3 OTC PC PCCA PCCB PDHX PEX19 PHGDH PIGA PLA2G6 PMM2 POLG POLG2 POMGNT1 POMK POMT2 PRODH PRUNE1 PSAP PSAT1 PSEN1 PURA QARS1 RARS1 RARS2 RNASEH2A RNASEH2B RNASET2 RPIA RRM2B SAMHD1 SDHA SDHB SDHD SGSH SLC1A4 SLC25A12 SLC25A22 SOD1 SRD5A3 STAMBP STN1 SUCLA2 SURF1 TAF2 TBX1 TCF4 TSEN54 TUFM TWNK UBE2A UPB1 VARS2 WT1 ZNF335

Column: Supplemental_table_1.xlsx-Sheet1-multicellular_organismal_process; Supplemental_table_1.xlsx-Sheet1-Unnamed_13
Caption: Supplemental_table_1 - Expanded Phenotypic Definition Identifies Hundreds of Potential Causative Genes for Leukodystrophies and Leukoencephalopathies  Click here for additional data file
Genes (14): ASXL1 DCX FMR1 FOLR1 LAMB1 MEF2C PAFAH1B1 PLEKHG2 PLP1 PSAP SLC1A4 STXBP1 STXBP2 TCF4

Column: Supplemental_table_1.xlsx-Sheet1-response_to_stimulus; Supplemental_table_1.xlsx-Sheet1-Unnamed_17
Caption: Supplemental_table_1 - Expanded Phenotypic Definition Identifies Hundreds of Potential Causative Genes for Leukodystrophies and Leukoencephalopathies  Click here for additional data file
Genes (14): BCKDHB CSF1R CYP2U1 ERCC2 MAG MECP2 NDUFA12 PLA2G6 POMT2 SLC13A5 SLC25A1 SOD1 TREM2 TSC1

Column: Supplemental_table_3.xlsx-Sheet1-biosynthetic_process; Supplemental_table_3.xlsx-Sheet1-Unnamed_1
Caption: Supplemental_table_3 - Expanded Phenotypic Definition Identifies Hundreds of Potential Causative Genes for Leukodystrophies and Leukoencephalopathies  Click here for additional data file
Genes (11): ASNS ASS1 CTC1 ELOVL4 HMGCL MMACHC POLG POLG2 SRD5A3 STN1 TWNK

Column: Supplemental_table_3.xlsx-Sheet1-catabolic_process; Supplemental_table_3.xlsx-Sheet1-Unnamed_3
Caption: Supplemental_table_3 - Expanded Phenotypic Definition Identifies Hundreds of Potential Causative Genes for Leukodystrophies and Leukoencephalopathies  Click here for additional data file
Genes (19): ABAT ACOX1 ALDH6A1 AUH BCKDHA BCKDHB DPYD FUCA1 GALT GLA HIBCH HMGCL OAT OCRL PCCB PRODH PRUNE1 SAMHD1 SRD5A3

Column: Supplemental_table_3.xlsx-Sheet1-cellular_metabolic_process; Supplemental_table_3.xlsx-Sheet1-Unnamed_5
Caption: Supplemental_table_3 - Expanded Phenotypic Definition Identifies Hundreds of Potential Causative Genes for Leukodystrophies and Leukoencephalopathies  Click here for additional data file
Genes (62): ADSL ALDH6A1 ALG6 AMPD2 ARSA COA8 COQ2 COQ8A COQ9 CYP2U1 DHFR DMPK DPM1 DPYD ELOVL4 ERCC8 ETHE1 FA2H FMR1 GAA GLA GLYCTK GPHN HEPACAM HLCS HMGCL HYCC1 IBA57 ISCA1 ISCA2 LIAS MAN2B1 MANBA MCCC1 MMACHC MOCS2 MTFMT MTHFR MTHFS NDUFA9 NFU1 NGLY1 NUBPL OAT OCRL PCCA PCCB PDHX PEX12 PGAP1 PLEKHG2 PRODH PRUNE1 PSEN1 RPIA SAMHD1 SGSH SOD1 SRD5A3 SUOX UBE2A UFM1

Column: Supplemental_table_3.xlsx-Sheet1-organic_substance_metabolic_process
Caption: Supplemental_table_3 - Expanded Phenotypic Definition Identifies Hundreds of Potential Causative Genes for Leukodystrophies and Leukoencephalopathies  Click here for additional data file
Genes (117): AARS1 AARS2 ABAT ABCD1 ADAR AGA ALG12 ALG6 ARSA ASL ASNS ASS1 ASXL1 ATN1 B3GALNT2 CARS2 CLP1 CLPP CTC1 CTSA CTSD CTSF CYP27A1 CYP2U1 CYP7B1 DARS1 DARS2 DEAF1 DOLK DPAGT1 DPM1 EARS2 EIF2B5 EPRS1 ERCC2 ERCC8 ETHE1 FARS2 FBXL4 FMR1 FOXC1 FUCA1 GFM1 GLUL GM2A GPHN HEXA HMGCL HSD17B10 ISCA1 ISCA2 LARGE1 LIAS MAN2B1 MANBA MARS2 MMACHC MOCS2 MOGS MRPS16 MT-ND5 MTFMT MTHFR NAGS NDUFAF1 NDUFS2 NDUFS6 NDUFS8 NDUFV2 NFU1 NGLY1 NKX6-2 NPC2 OAT OCLN OCRL OPA3 OTC PC PEX19 PHGDH PIGA PLA2G6 PMM2 POLG2 POMGNT1 POMK POMT2 PRUNE1 PSAP PSAT1 PSEN1 PURA RARS1 RARS2 RNASEH2A RNASEH2B RNASET2 RPIA RRM2B SAMHD1 SDHA SDHD SGSH SLC1A4 SRD5A3 STN1 TAF2 TBX1 TCF4 TSEN54 TUFM UBE2A UPB1 VARS2 WT1 ZNF335

Column: Supplemental_table_3.xlsx-Sheet1-Unnamed_11
Caption: Supplemental_table_3 - Expanded Phenotypic Definition Identifies Hundreds of Potential Causative Genes for Leukodystrophies and Leukoencephalopathies  Click here for additional data file
Genes (118): AARS1 AARS2 ABAT ABCD1 ACBD5 ADAR AGA ALG12 ALG6 ARSA ASL ASNS ASS1 ASXL1 ATN1 B3GALNT2 CARS2 CLP1 CLPP CTC1 CTSA CTSD CTSF CYP27A1 CYP2U1 CYP7B1 DARS1 DARS2 DEAF1 DOLK DPAGT1 DPM1 EARS2 EIF2B5 EPRS1 ERCC2 ERCC8 ETHE1 FARS2 FBXL4 FMR1 FOXC1 FUCA1 GFM1 GLUL GM2A GPHN HEXA HMGCL HSD17B10 ISCA1 ISCA2 LARGE1 LIAS MAN2B1 MANBA MARS2 MMACHC MOCS2 MOGS MRPS16 MTFMT MTHFR NAGS NDUFAF1 NDUFS2 NDUFS6 NDUFS8 NDUFV2 NFU1 NGLY1 NKX6-2 NPC2 OAT OCLN OCRL OPA3 OTC PC PEX19 PHGDH PIGA PLA2G6 PMM2 POLG2 POMGNT1 POMK POMT2 PRUNE1 PSAP PSAT1 PSEN1 PURA QARS1 RARS1 RARS2 RNASEH2A RNASEH2B RNASET2 RPIA RRM2B SAMHD1 SDHA SDHD SGSH SLC1A4 SRD5A3 STN1 TAF2 TBX1 TCF4 TSEN54 TUFM UBE2A UPB1 VARS2 WT1 ZNF335

Column: Supplemental_table_3.xlsx-Sheet1-oxidation-reduction_process
Caption: Supplemental_table_3 - Expanded Phenotypic Definition Identifies Hundreds of Potential Causative Genes for Leukodystrophies and Leukoencephalopathies  Click here for additional data file
Genes (19): AUH COX10 CYP27A1 DLD ETFDH FH HIBCH MT-ND1 MT-ND5 NDUFAF2 NDUFS2 NDUFS7 NDUFS8 SDHA SDHB SDHD SLC25A12 SLC25A22 SUCLA2

Column: Supplemental_table_3.xlsx-Sheet1-Unnamed_13
Caption: Supplemental_table_3 - Expanded Phenotypic Definition Identifies Hundreds of Potential Causative Genes for Leukodystrophies and Leukoencephalopathies  Click here for additional data file
Genes (17): AUH COX10 CYP27A1 DLD ETFDH FH HIBCH NDUFAF2 NDUFS2 NDUFS7 NDUFS8 SDHA SDHB SDHD SLC25A12 SLC25A22 SUCLA2

Column: Supplemental_table_3.xlsx-Sheet1-small_molecule_metabolic_process; Supplemental_table_3.xlsx-Sheet1-Unnamed_19
Caption: Supplemental_table_3 - Expanded Phenotypic Definition Identifies Hundreds of Potential Causative Genes for Leukodystrophies and Leukoencephalopathies  Click here for additional data file
Genes (15): ADSL ALDH6A1 AMPD2 DGUOK DPM1 DPYD GPHN ITPA MOCS2 NDUFA10 OCRL RPIA RRM2B SAMHD1 SRD5A3

Column: Supplemental_table_3.xlsx-Sheet1-primary_metabolic_process
Caption: Supplemental_table_3 - Expanded Phenotypic Definition Identifies Hundreds of Potential Causative Genes for Leukodystrophies and Leukoencephalopathies  Click here for additional data file
Genes (20): ARSA FUCA1 GAA GALT GBE1 GLA HEXA MAN2B1 MANBA MCCC1 PC PCCA PDHX PMM2 PSEN1 RPIA SCO2 STAMBP SUCLA2 SURF1

Column: Supplemental_table_3.xlsx-Sheet1-Unnamed_21
Caption: Supplemental_table_3 - Expanded Phenotypic Definition Identifies Hundreds of Potential Causative Genes for Leukodystrophies and Leukoencephalopathies  Click here for additional data file
Genes (19): ARSA FUCA1 GAA GALT GBE1 GLA HEXA MAN2B1 MANBA MCCC1 PC PCCA PDHX PMM2 PSEN1 RPIA STAMBP SUCLA2 SURF1

Column: Supplemental_table_2.xlsx-Sheet1-cellular_process
Caption: Supplemental_table_2 - Expanded Phenotypic Definition Identifies Hundreds of Potential Causative Genes for Leukodystrophies and Leukoencephalopathies  Click here for additional data file
Genes (9): ARSA CSF1R GJA1 GJC2 HYCC1 PEX12 PEX16 PSAP TUBB4A

Column: Supplemental_table_2.xlsx-Sheet1-Unnamed_5
Caption: Supplemental_table_2 - Expanded Phenotypic Definition Identifies Hundreds of Potential Causative Genes for Leukodystrophies and Leukoencephalopathies  Click here for additional data file
Genes (10): ARSA CSF1R GJA1 GJC2 HEPACAM HYCC1 PEX12 PEX16 PSAP TUBB4A

Column: Supplemental_table_2.xlsx-Sheet1-localization; Supplemental_table_2.xlsx-Sheet1-Unnamed_11
Caption: Supplemental_table_2 - Expanded Phenotypic Definition Identifies Hundreds of Potential Causative Genes for Leukodystrophies and Leukoencephalopathies  Click here for additional data file
Genes (8): HYCC1 PEX1 PEX10 PEX12 PEX13 PEX14 PEX5 PEX6

Column: Supplemental_table_2.xlsx-Sheet1-metabolic_process; Supplemental_table_2.xlsx-Sheet1-Unnamed_13
Caption: Supplemental_table_2 - Expanded Phenotypic Definition Identifies Hundreds of Potential Causative Genes for Leukodystrophies and Leukoencephalopathies  Click here for additional data file
Genes (10): ACOX1 ARSA CYP27A1 DARS2 EARS2 EIF2B5 FUCA1 PEX19 PSAP RNASET2
